Source: Rummagene, which extracts columns of genes from supplementary tables. Genes are given as human symbols even where the study used another organism, and not in the table's order.

Genes (7): FGF1, IFNB1, IL6, PGK1, PPIA, TNF, CXCL8
Column: 13567_2014_Article_126.pdf-4-Name

Paper: PMC4297379
